Paper: PMC11293404
Source: Rummagene, which extracts columns of genes from supplementary tables. Genes are given as human symbols even where the study used another organism, and not in the table's order.

Column: jitc-12-7-s001.pdf-1-Cytokines
Genes (41): CXCL8, IFNL1, IFNL3, IL10, IL11, IL12A, IL12B, IL13, IL15, IL16, IL17A, IL17F, IL18, IL19, IL1A, IL1B, IL2, IL20, IL21, IL22, IL23A, IL24, IL25, IL26, IL27, IL3, IL31, IL32, IL33, IL34, IL36G, IL37, IL38, IL4, IL5, IL6, IL6R, IL9, TNF, TNFRSF1A, TNFRSF1B

Column: jitc-12-7-s001.pdf-2-IFNA17
Genes (19): CCL1, CCL15, CCL2, CCL3, CCL4, CCL5, CCL8, CSF1, CSF2, CXCL10, CXCL13, CXCL9, ICAM1, IFNG, OSM, SPP1, TGFB1, TIMP1, TIMP2
